Paper: PMC11889958
Gene lists read by software from the paper's tables and supplementary files (Rummagene). Names were converted to human gene symbols, whatever the organism studied; row order is not kept.

Column: main.nxml-Table_1-Sample; main.nxml-Table_2-Sample; main.nxml-Table_3-RDS; mmc2.docx-0-Sample
Genes (5): C5, PLAC8, RPS15, C12orf57, RPS5
